Source: Rummagene, which extracts columns of genes from supplementary tables. Genes are given as human symbols even where the study used another organism, and not in the table's order.

Genes (2232): CYB5R1, RDX, OPHN1, DNAJC10, IFI27, SRSF7, FLOT1, DDOST, FKBP4, NDUFS6, FBXO6, CAV1, TPM4, THOC7, LGALS1, EPCIP, CDC42, RAB38, PLEKHB1, RPL22L1, RPS4X, USP10, FNBP4, ALDH9A1, SLC35F5, GNAI3, ANKRD36, DHX15, TM9SF2, B2M, NSG1, TYR, RPS15, GON4L, TFG, ACTR3, SPC25, TAX1BP1, NDUFA11, HNRNPA2B1, VBP1, NDUFB6, EEF1E1, GPI, PLAAT3, RPS6, TSPAN4, UBL3, SRSF1, SERPINB6, PLD3, LTBR, RPS27A, PNRC2, ADAR, HNRNPM, NAV2, MRPL24, AZIN1, REEP5, ATP6V1H, ANAPC16, CTNNA1, TMED5, EIF4B, RARS1, PRELID1, BRD8, COA1, ARL2, ITFG1, BCAP29, SKA2, S1PR2, EIF2AK2, KDELR1, SORT1, G3BP1, IRF2BP2, FAM3C, PDE4DIP, WIPI1, PFKM, HIBADH, CBR1, AURKAIP1, NUDC, CNPY2, MRPS16, CHCHD3, MESD, NDUFAF3, IVD, BLOC1S1, SLC44A1, COPG1, DGCR2, PLS3, TBL1XR1, CYSTM1, FOSB, TPI1, RRBP1, TRMT112, C11orf58, ADAM17, GATD1, CALU, GOLGA2, OGT, GALE, MRPL42, ATG12, HSPE1, RHOA, RCAN1, CLINT1, SYAP1, DIP2C, CNIH4, CHCHD6, FASTK, NDUFA2, PRCC, UBXN2A, TMEM14C, BRIX1, SRP9, TIMM50, EIF4A1, EIF4G2, SMIM29, CDV3, POM121, EEF2, CSDE1, SF3A3, NUDT9, IARS2, TMEM109, RBMX, WDR46, CCNL1, PIGS, IFI27L2, PDCD5, MRPS5, ATP5IF1, CORO1B, BIN3, MRPS26, RPL18A, ARF1, TMEM167A, UBQLN2, NDUFAF8, UQCR11, LRRFIP1, IMMT, CDK16, PLEC, MYL6B, TSPYL2, ATP5F1B, VPS26A, RPL26L1, CCDC142, DYNLT1, ENO1, TOM1, SBDS, TBC1D16, CMPK1, MRPS34, PFDN5, ST13, CANX, TRPC4AP, ADSS2, EIF3G, CAND1, GYPC, FAM32A, SNX2, ADH5, PMPCA, IGSF11, ZNF471, TMEM212, CTSH, SIL1, CALM2, SPART, CLIC4, ZBTB8A, GLRX3, NAP1L1, DCTN1, ATP6V0B, CCNL2, ERBB3, SF3B1, GBA1, UBE2G2, UQCRQ, PIN1, SEPTIN7, GRSF1, ATF6B, ITM2C, FNDC3A, DNAJC15, HSPH1, GCSH, DNTTIP2, GNS, TRAP1, BST2, NFKBIA, TMED9, STMN1, PYGL, HACL2, UBA52, EMC2, EPS8, SURF4, SLC7A8, CAVIN1, HSPD1, PHLDA1, RBPJ, SRP14, COPA, IK, RPL29, LAMTOR5, ANXA1, UBAP2L, ERH, PLOD3, SCARB2, CLTC, MFF, RPS27, RPL3, SLC35B1, PYCR2, COPS9, NXF1, TIMM8B, CELF2, RPL13, STARD7, ILF3, KCTD20, PLP1, RPL23, GRB2, PLK2, ASTN2, NUBP2, NDUFB8, ACSL3, FUS, CST3, HPCAL1, MRPS6, RAB5A, USP16, NCLN, NIT2, SSR2, TUBA1A, SNRPD2, RBM34, MTCH2, EBNA1BP2, CALR, SLC7A5, ACTR10, LDLRAD3, TIMM17A, LDHB, PRPF6, SRP72, MIMS1, GTF3C6, HIGD2A, UBE2V2, STX16, CDC50A, SRSF11, CHMP2A, PGAM1, TCERG1, TMBIM1, NPC2, SNRPA1, HEXIM1, GPM6B, DPP7, ALG8, ANAPC11, NAXE, DAP, RPL34, TP53I13, STMP1, FCAR, PPT2, USP22, PSPH, OAZ1, OAZ2, SFT2D2, SPTBN1, B4GALT3, PLOD1, ST6GALNAC2, HFE, TTC1, GABARAPL1, DCTPP1, UBE2D2, AKAP9, ATOX1, PSMC2, UPP1, POLD2, SLC25A32, LRTOMT, MPC2, SNRPB2, TMED2, NCOR1, ATG3, TMEM219, GSTO1, CAPN2, FKBP10, RAB1A, RPS18, ERI3, EIF4G1, MARCHF7, RPS7, GTF3A, IFRD1, EWSR1, CNPY3, UBC, CDC42SE1, SMAD5, CAPG, SAP30BP, NAGA, BTN3A2, ODF2L, SUMO2, CD55, ABCF2, ATP1B3, TXNL1, SLC25A11, USP14, TNFRSF14, N4BP2L2, TXLNA, PUF60, RPS8, OSBPL1A, UBE2L6, APRT, TMEM101, AHNAK, RAB11B, BTG1, OXA1L, LYPLA1, RSF1, HIF1A, TSG101, TMEM14A, MRPL34, DDB1, TWF2, SNRPN, SGK1, MAPK1IP1L, GSTP1, PIGM, IGFBP7, COX4I1, COA6, PMPCB, CLIC1, RPL8, MKLN1, RNF13, CSNK2A1, ANXA6, DAG1, LAMB2, HNRNPC, DNAJA1, TMX4, ARL1, H3-3B, PILRB, LMF2, FARSB, R3HDM2, TUBB3, GNE, TPT1, EXOC7, SARNP, PSMA1, HDDC2, SCD, HSP90AA1, CFAP298, ATP6V1F, APEX1, PSMB8, LEPROTL1, PSMD7, MRPS25, MRPL40, WDR43, HMGN1, HSPA5, PSMD8, YIF1A, LIMA1, P4HA2, NBR1, OGFOD1, G6PC3, PNPT1, PACSIN2, ABHD14B, FKBP14, RSU1, MAGED2, PARK7, NASP, RIOK3, MRPL13, ECH1, CNDP2, IMPDH2, AAMP, GOLGA4, SNX5, SYF2, GTF3C1, ALG5, AHR, UBE4A, FDFT1, LRPAP1, GSTK1, ZRANB2, ATXN7L3B, PRPF3, PYURF, PLXNB2, PNISR, CSE1L, ATP5PB, ELOVL5, RELL1, DUSP1, POLR2A, BLVRA, CRYAB, RPL26, EIF2S1, DYNC1I2, SLC3A2, SNRPF, TAF1D, LARS1, CFLAR, PPP1R11, PRKDC, JAK1, NPC1, CCT2, SHMT2, RPS24, SPCS2, TMCO1, POLH, RAB10, ARL6IP5, TSNAX, BOLA2B, TUFM, GART, PET100, WSB1, TMBIM6, MRPL33, SLC2A3, RBM39, NOP56, USP48, COA3, NUDT19, HPS5, NGRN, CKS1B, ROPN1B, HSPA1A, ATP5F1A, TMEM115, SUCLG1, PSMC6, NAMPT, SAMM50, STAT2, HEXB, MDH1, CIAO2B, CASC3, CDC37, BBLN, TIMP3, CD99, AGPAT1, ATP5F1C, NMT1, ATP5MK, TRAM1, AHCY, IDS, ATP5PF, CD9, DTYMK, FH, UQCRC1, MLST8, CRIP2, RAB11A, EIF1AD, KARS1, COPE, PRELID3B, HARS1, TOMM6, PLAT, BFAR, CCT8, RNF181, SGSM3, SERINC5, KRR1, PMEL, RAD21, MOB4, VDAC2, NUCB2, UBE2V1, PSMB3, ANXA7, SCPEP1, RPL39, ARFGAP1, IER3, JAGN1, MICAL3, ATP6V0C, TMED4, MRPS10, MRPL38, TCEAL8, SLC50A1, MED15, TMEM14B, QSOX1, GLIPR1L2, MANBAL, EMC3, AKR1A1, RTRAF, DHRS7, MRPL44, DAAM2, MOCS2, LAMP2, STRAP, FARSA, NUDT5, CAMTA1, CCNG1, EMC7, TRIB2, CUEDC2, TXNIP, VPS28, HSPA1B, GUK1, COMT, STOML2, RHBDD2, BSDC1, MLX, EIF5B, VCP, VAT1, DNAJC19, PPP1R15A, GUSB, AKR1B1, NUDT21, PRNP, PIGY, BORCS7, CD44, TSPAN3, SIVA1, EXOSC10, PHPT1, NDUFA9, PFDN4, BABAM1, NONO, DHX9, PTP4A2, PHB1, ITM2B, PITRM1, GPATCH4, H4C3, POLR2B, RAB5B, GET1, ARGLU1, PPP2R5C, ZNF207, MRPL15, PEPD, ANKRD44, ALG3, ROMO1, FMN1, WASL, MPZL1, ETFB, SUMO3, MRPS18B, ELOVL1, LRPPRC, GLB1, SF3A1, NKTR, SAR1A, PTRH2, EEF1B2, PFN2, SERPINE2, CCND3, CERS2, IFNGR2, SKIC8, RPS5, TAP1, TIMP1, ECHS1, FBXO32, AP1S2, NRBP1, PSMC4, FABP5, EIF1B, RNF114, UTP18, TECR, KLHDC3, GOLT1B, RTKN, RAB34, HLA-F, SPTSSA, TMEM147, MAP3K13, RPL10, SERPINH1, IMP4, MTFMT, COPS8, CTSD, ARPC3, TRA2B, VPS29, HSD17B11, AGTRAP, UBE2B, POLDIP2, USP11, HAT1, PPP1CB, DUSP3, MCRIP1, SNRPC, PFDN1, SAFB, DDX3X, SRP19, COX6C, AP1B1, ABHD2, SLC19A2, PPA2, AASS, TMEM106C, PAIP2, IFI35, ST3GAL6, MICOS10, TNS3, SLC25A5, ANXA2, EMC1, SAP18, MT2A, TBC1D10A, NIPSNAP2, TARDBP, SERINC3, AP2M1, SELENOT, CDK4, OSTC, SCYL1, NDUFAB1, RPL19, NMNAT1, UQCRC2, LRRC58, GPS1, MIA, ATP6V1A, PPP6R3, NT5C, KXD1, EIF5A, CYB5B, TXNDC17, GAS7, PARVA, LRRC59, SERPINA3, EIF3K, ARFGAP3, SPON2, SUPT5H, MT1X, PSMD12, DNAJC3, GRIPAP1, NME6, RPN1, VIM, RALB, C1QBP, CORO1C, IGSF8, LRRC57, CLDND1, LGALS3BP, SLC39A6, COX6B1, RCN1, CD58, CKLF, CNP, CCT7, MORF4L2, EEIG1, NDUFV1, SNRPE, RPUSD3, ARL6IP4, CSNK1A1, INPP5F, PDAP1, ZNHIT3, PMM1, SCARB1, SP100, ACTL6A, NEDD8, SZRD1, HSF1, ALG1, SERBP1, SLC16A1, SLC75A1, CHLSN, DFFA, ZMYND8, S100A10, NIPAL3, RTL8C, RPA2, GNG5, ATP5MC1, IPO9, SHC1, TSEN15, SLC25A4, TIMMDC1, DDX18, PAK1IP1, CALCOCO2, LGALS3, RTN3, SEC22B, TMEM50B, GLG1, CSTB, SIGMAR1, HIKESHI, UQCRFS1, SLC37A2, SSR1, NAP1L4, SCP2, MAGT1, AP1M1, ZFAND5, MEFV, TSC22D1, EXOSC4, TARS1, C11orf24, HIGD1A, VHL, RAB1B, DCAF7, UGT8, TSPO, TOMM5, EIF3I, SEC11A, PPP2CA, DDX17, CIB1, MAP1LC3B, SLC30A9, RPL9, SF3B5, ABI2, UNC50, PPIB, RAD23A, NHP2, AK2, MTDH, MBNL2, DTX3L, ZC3H13, BZW1, NDUFAF2, PPM1K, RAP2B, CBX3, IVNS1ABP, COX5A, SPRY4, RBM10, NDUFA1, VMA21, SUPT16H, PPP1CA, LSM4, AKIRIN1, CHPF, SREK1, NIPA2, CAPZA1, SSR3, RPL27, CIAO1, ARLN, NEU1, M6PR, RABGGTB, ILK, ADISSP, ACTR2, GPNMB, SEC63, RUVBL2, SOD1, DPM2, ARL2BP, DDX39A, LDHA, TMEM43, CTTN, RPS29, PROS1, YWHAE, FAM174C, GTF2B, LOXL4, PRPS2, TNPO1, PTPN1, MTCH1, TOLLIP, RNH1, ACP1, RPL7, CACYBP, CDC27, POMP, BNIP2, MELTF, CCNI, NAPA, ATP6V0D1, IRF9, SPP1, SLC25A39, ARL8B, HMOX2, MRPL3, DGUOK, U2SURP, TEX264, BLVRB, HPS4, MRPS35, NFKBIZ, MRPS27, PSMB6, SDF2, ORC4, S100A16, HMG20B, EZR, LARP1, RHOT2, NUTF2, SMARCB1, DHX30, PMP22, AIP, GJB1, ATXN10, KPNA6, EIF4A3, DCXR, DCAF16, SLC71A1, PSMC3, GTPBP4, BLOC1S6, DLD, TTC3, H2AC19, UGP2, B4GALT1, TMEM165, ACLY, UXT, WDFY1, S100B, ZC3H14, HNRNPR, WDR55, LSM3, ATP5MG, ZKSCAN3, TRAPPC2L, PIGF, SQSTM1, TMEM208, CHCHD2, TMEM205, PTPMT1, GDI2, U2AF1, P4HA1, COTL1, MYO1D, PPP1R7, PTCD3, ANKRD28, UFC1, PTTG1IP, CD320, CHD1L, PDHA1, PPM1G, TUBB4B, FKBP9, NOL7, CD68, PSMD13, ANKRD36B, DDX5, NICOL1, ATP5MC3, PHAX, RPS13, AP3B1, QPCT, IFNAR1, SLC35E3, SELENOM, HINT1, SPATA20, L2HGDH, CYP27A1, CAPN1, DAZAP2, SKP1, EID1, FRG1, AKAP13, TIGD1, MALSU1, PMVK, NUCKS1, IMP3, MRPL51, PTBP1, PSMD14, ERGIC2, ISYNA1, MRTO4, SRSF10, PPP2R1A, SEC61B, YARS1, NDUFC1, SEPTIN11, GNPTAB, SRGAP2C, PRDX3, PPP1R2, FTH1, NDUFS2, C5orf15, ATP5MF, SYNGR2, ITPA, OS9, JUN, SGCD, GPAA1, GLO1, VGLL4, CMTM6, RPS4Y1, PXN, EIF2S2, ATIC, MAGOH, BECN1, RPL18, LUC7L3, SYPL1, ANXA11, POLR2F, CTSK, DCTN2, RTF2, TUBB, STOM, EEA1, ARHGDIA, ARMCX3, MFSD1, TAPBP, PCM1, TIMM10, ARIH2, SLC43A3, ALDOA, RNF185, PFN1, SDF2L1, PLIN3, HNRNPH1, CD276, DDIT4, ATP5F1D, FKBP11, ATP6AP1, EIF6, SNX6, EIF4E2, DST, NDUFA12, NDUFA7, PLBD2, RAP1B, PAFAH1B2, LY6E, IRGQ, DGCR6L, DUSP23, SOX4, SUGT1, NDUFA6, HNRNPA1, ATF4, TXNRD1, NDUFA10, FBLIM1, EMP3, GSG1, MFGE8, SYNGR1, EGR1, GPAT4, PSME1, SPCS1, BTG3, MITF, VDAC1, APOE, DKC1, PRDX5, DEGS1, PDHB, METTL9, DYNC1LI2, HEBP1, ARPC1A, PITHD1, H2AZ1, PSMA4, HEXA, ADSL, GNG10, IGSF3, TM4SF1, EIF3L, FAM50A, THRAP3, ARMC9, GOT2, SEC11C, OPTN, ZFP36L2, SLC39A14, CHID1, SENP5, FASTKD4, H2AZ2, CAPRIN1, GSDMD, CHMP5, CHP1, AHSA1, MRPL9, PDCD6, KRT10, MAT2A, DNAJB11, WDR83OS, RNASEH2C, IFITM3, SPCS3, TRAPPC3, C14orf119, TRAPPC1, TMEM59, ADIPOR1, SLC38A2, PRDX4, TLN1, RPL36A, TATDN3, CAP1, SAT2, TUBA1B, HSP90B1, RBM4, UNC45A, NINJ1, ZNF593, RO60, PAX3, CPT1A, AP2B1, CTSC, HM13, TMED7, TBC1D7, SPARC, SLC35B2, ZKSCAN1, DUT, PKM, RNASEK, PIGT, MRPS7, COX6A1, DNAJA2, DNASE2, NDUFV3, PRSS23, RAB7A, MYO5A, ANKRD54, DBNL, BOLA2, DCAF13, IARS1, ATRAID, ARNT, OSTM1, RPS10, NDUFA13, VMP1, ABCC9, SIRPA, ACTB, MLPH, ZNF483, MCAM, IDI1, NCBP2, HDLBP, RUNDC1, DAP3, LTAP1, RAC1, RHEB, PCNA, S100A6, ILKAP, PARP14, SCAMP3, HSPB1, MYH9, CCDC50, HUWE1, ARF4, PPCS, TOMM22, COPB1, SCCPDH, PJA2, POLR2K, PXMP4, PDIA6, TPM3, POGZ, SMARCA5, MGST3, SDHD, BUD23, TOR1AIP1, ETNK1, EIF5, RDH11, SDCBP, MARCHF6, FLCN, MRFAP1, CNOT7, STAT3, IWS1, UFD1, RHOC, CLNS1A, ARPC1B, TOMM20, RNPS1, LSM10, VAPA, SON, POLDIP3, RNF41, NDUFS1, ERLEC1, MRPL37, SNX3, MDH2, SNAPIN, RBX1, HNRNPF, PPP1R15B, PGLS, ARCN1, PCMTD2, ITPRID2, QDPR, FLNA, TAF9, EIF4E, SAR1B, SRPRA, UBQLN1, FUNDC2, TBCB, SEC61G, CDS2, NELFE, ATP5PO, RPS23, CHD2, NOC2L, STAT1, MYC, COA4, FAM162A, OLA1, CYCS, SF3B4, RPL41, PEBP1, RPL10A, WARS1, METTL26, SNX1, EMC4, PRMT2, SAT1, EIF1AX, TMEM41B, IER3IP1, H2BC12, CEP170, PSMA2, DDX1, IGF1R, PEX19, VAMP3, CLPTM1, CS, TUBB2A, DHPS, UBA3, EMP2, UBXN1, ARF5, DRAP1, PTP4A1, RAB27A, SLC26A2, SET, SLC39A7, UROD, PHACTR4, PTDSS1, TMBIM4, HNRNPH3, MSI2, COPS5, ELOC, PRDX1, CYC1, MYO1C, DDX39B, LYRM7, CAPZA2, GNL3L, OST4, GGPS1, DUSP4, RPL7A, DUSP6, CHTF8, LLPH, HLA-A, ATP6V1E1, LSM2, IFITM2, IRF1, DAND5, PYCR1, OAT, CASP2, IL6ST, ERP29, RBIS, MRPS21, SEC61A1, ATP6V1C1, SLC39A11, COX8A, PSMD6, PRR13, TSPYL1, NAA10, DBI, PSEN2, AMD1, KDELR2, FBXO27, RBM3, PRAME, DSTN, SMIM7, TOB2, PERP, ETF1, FBXO7, NDUFB10, SLC25A6, FTL, RAN, SELENOS, RPL36, NAE1, WDR1, COX7B, TMEM258, ATP2B4, AKR7A2, SLC25A13, SS18, LONP2, TMED10, KIN, RPS19BP1, H2AJ, TXNDC12, ZNF793, TPD52L2, SSB, KLF6, SRA1, FKBP2, CTNNB1, CAV2, DNAJA3, IAH1, MRPS23, NDRG3, CDC123, STX7, G3BP2, MAT2B, BZW2, SH3BGRL3, PFKL, SNX17, PSMA6, MGAT1, RBBP4, CALM1, UHMK1, PPA1, RABAC1, PA2G4, RPS9, UTP4, FBL, TMEM120A, SLC20A1, PFKP, INTS10, QPCTL, CREB3L2, POLR1D, CTHRC1, CAST, CACUL1, UBE2D3, WWTR1, A2M, SNCA, PHB2, PON2, BACE2, RAB6A, PSMA3, SDHB, MRPL4, FXYD3, PNKD, ST3GAL4, PQBP1, H2AC6, ASPH, MLEC, MTX2, DYNLL1, HSPA4, PSAP, CNBP, ACADVL, METTL5, AASDHPPT, PNPO, GLT8D1, LAMTOR1, NT5DC3, COX7A2, HMGB1, MPV17, PDXDC1, CDK2, FLII, RPL6, PNN, PCBP1, GOLM2, ARID5B, SDC3, RPS12, CEP41, H1-0, POU5F1, ARID4B, SUB1, CCT4, NDUFS8, THOC2, BCAP31, B3GAT3, RPN2, CYP51A1, FXR1, MOK, ARF3, TAF8, ORMDL2, MYH10, NR4A1, CDH19, OSBPL8, RPL35, HLA-E, TMEM230, PGRMC1, CPNE1, TOR1AIP2, NF2, NDUFB2, NR1H2, EIF2S3, MAD2L2, PSMB9, CALM3, SRRM1, CHTOP, HSPA9, ATP5F1E, USO1, SRPX, MAB21L3, BTF3, PRKAG1, LYRM4, AMZ2, CSPG4, CCT6A, WASF2, CSRP1, APOC1, LPIN3, HNRNPA0, MRPS14, C6orf62, PDE10A, FRMD8, MED4, MXI1, TPMT, YY1AP1, FAM177A1, TMED3, XIAP, GEMIN8, SCD5, SNRNP200, GGCT, NCOA4, PRRC2C, GDF15, RPS11, EPRS1, RPS15A, TCEAL9, GORASP2, ATP1B1, PIGH, TMSB10, UQCRH, GNG12, SYNE2, CPQ, ANKRD10, GREB1, LAMA4, TCP1, SDC4, SCAND1, PRKAR1A, SUMF2, ARL6IP1, AP1S1, ZNF706, SDHA, DDX27, C17orf75, CYB5R3, NUP93, SNU13, ADRM1, FOS, GPR137B, PGK1, PAICS, WBP11, RETSAT, VAMP8, MTX1, UQCR10, COX7C, UQCRB, SMU1, IER2, MRPL27, SNURF, SEPTIN10, BSCL2, CNOT9, SUN1, SERINC1, RRAGA, GLTP, ATAD1, NRP2, MRPS24, LAPTM4A, FARP2, ABL2, MBOAT1, KLRD1, EIF2B1, SELENOK, ZFP36L1, CCT5, RANBP1, TIPRL, PRPF8, PSME2, VDAC3, TMEM50A, CD59, INTS11, ATP6V0E2, STXBP1, IQGAP1, RUFY3, UBL7, FN1, ASH1L, ILF2, IFI6, SUMO1, PKIG, AP2S1, RAB9A, CAPN3, TALDO1, MRPL16, CD46, ARL16, GSS, TRIM2, HNRNPA3, HSPA8, UBE2A, PPIA, AKAP12, ENDOD1, LGMN, RPL22, MICOS13, ATP1A1, NME1, LZTS1, EEF1G, COQ10B, PAFAH1B3, SCAMP2, TVP23C, FXYD5, TMEM9B, SERPINB1, PPIE, APEH, VPS72, SRSF6, MTLN, NCSTN, MAX, CDK2AP2, ENTPD6, LMNA, PSMB7, RBBP7, TCTA, RPLP0, RPL31, COPZ1, QPRT, METTL2A, IDH3B, TXNDC15, GFUS, MLANA, LMAN2, APOL1, BUD31, SDHC, PLEKHA5, NPTN, ZC3H15, AKT3, SH3KBP1, TKT, FCGR2A, SLC35F6, TXN, RPSA, RBM6, SEPHS2, FAM234A, FDPS, COX17, DENR, PSMC1, KREMEN1, MED28, NPM1, HGS, TMEM33, EFCAB14, NME4, MRPL12, ARPC2, VPS26C, LIMS1, ACOT7, ACBD6, TMEM87A, MDM4, ECM1, EIF3M, ASAH1, ATP6V1D, BAIAP2, MINDY2, CTSA, CAPZB, ACO2, TIPE1, HERPUD1, REX1BD, DCBLD2, CD47, BIRC7, MRPL55, UBB, SNRNP40, GIGYF2, YIPF5, SEC31A, GLUL, PGM1, RSL1D1, ZEB2, PPME1, PSMD11, MAN1B1, NDUFV2, POLR2E, PSMA5, XRCC6, RPS25, ORMDL1, RER1, NDUFS7, MPG, TSPAN14, THAP5, EEF1D, PSMD1, MLF2, MSN, SLC5A3, NDUFB3, PEA15, TTLL4, CTNND1, PCDHGC3, ZFP36, CGGBP1, RALY, REXO2, LAMTOR2, METAP2, POLR2I, RSL24D1, SGK3, SLIRP, AK3, PSMA7, COX5B, ANP32E, BCKDK, GANAB, RPS28, TOB1, GTF2F2, DDIT3, RPL4, ARSA, CD82, BCL2L13, FIBP, SSR4, IFRD2, CD63, MGRN1, ENY2, MPHOSPH8, EIF4EBP1, LAMTOR4, COPB2, LEPROT, TMEM123, GGA1, SMIM14, DEK, DDX6, SNW1, FAM114A1, TMEM134, PSMD4, RAB2A, GPR155, VPS4A, COMMD3, HSD17B12, NELFCD, TIMM13, FANCL, SLC31A1, ATP5MJ, PRKRA, AP3S1, PFDN2, EEF1A1, APOD, VPS25, GPR143, EIF3A, SMS, NDUFS4, ATP6V1G1, PAPSS1, BNIP3L, EDNRB, CYP4V2, DARS1, MAD1L1, RPS3, PI4KB, GATD3, NARS1, CLCN3, COPS6, UBE2N, GABARAPL2, TPP1, SMYD4, PIR, MRPL14, MRPL21, CCDC47, CCPG1, EPS15, DNAJC8, RACK1, CRCP, RPL11, RPL28, TRAPPC5, RBM8A, MRPL17, UBL5, CCL5, NARF, MAP3K11, CYFIP1, NDUFB1, MAP4, CD151, PCNP, RPLP2, ENOPH1, UFM1, YIPF3, PWP1, RPL17, TLK1, BOLA3, PRDX2, C19orf53, APOL2, TMEM179B, WDR33, SNRPB, ERCC1, SMIM26, CIAPIN1, CRTAP, OSBPL9, TFAP2A, TMX2, ACTN4, GOLGA7, PHF5A, JTB, ZNHIT1, ITPK1, PDLIM5, PSMD2, MAPRE2, HDAC1, TM2D1, HADHB, GTF2I, DSTYK, NOL9, EIF4H, CBX1, RPS3A, MAPRE1, RPL5, PEF1, GNL3, CEBPZ, DERL1, PITPNB, S100A13, STT3A, WBP2, CIAO2A, DECR1, COMMD4, FBXW5, CNN3, TPGS2, MOB1A, SOAT1, ARPC5, GADD45GIP1, RNF213, GPX4, RPL37, CALD1, CTSB, ADAM15, RPL27A, LMAN1, CNPPD1, PARP1, SRSF3, DNAJB1, XRCC5, UBA1, ESD, MAGED1, RFC2, ITGB1, DNPH1, XPNPEP3, PSME3, XRCC2, HLA-C, ATP6AP2, ELP2, ACADM, LYZ, HPRT1, SRPRB, ITGB1BP1, RPL13A, HP1BP3, STEEP1, NDUFB5, CPNE3, SND1, PSMB4, TCEA1, SDR39U1, ZBTB3, PDCD6IP, UTP11, CLCC1, TADA3, GABARAP, SEL1L, ACAA1, CLK1, CHMP1B, MYL12A, SEC13, AGA, MRPL36, RCN2, DRG1, SNRPG, API5, RALA, HSD17B10, SH3BGRL, RPL37A, MED8, CCT3, RBM42, NRDC, MRPL41, MVP, ARRDC3, RNF10, CYP20A1, NDUFC2, SPATS2, PDIA4, DNAAF10, USP33, DDX24, SLC35A4, HAX1, SH3GLB1, PPFIBP1, GTF2H3, GRHPR, IL6R, PRXL2A, HIBCH, VPS35, ATG4B, SGCB, ARHGAP1, STAU1, LARP4, LYPLA2, GDPD1, AARS1, CRKL, EFTUD2, PPIG, RPS21, CHRM3, EMD, TSC22D3, MRI1, ABI1, IDH3G, SHISA9, PRMT1, LSM7, ATP6V0E1, YTHDF2, MPLKIP, GAA, RPL7L1, ETFA, DDRGK1, ENO2, PIP5K1A, SGCE, CCDC124, ISCU, PIP4K2A, RFT1, GLOD4, SRSF4, GNPDA1, DNAJB6, IFT25, SSBP1, PARL, TIMP2, MRPL20, LRRC41, PPT1, NDUFS5, CMC2, EIF2A, RCC2, TWF1, VKORC1, SERP1, DCTN3, PYGB, UGDH, TRIM27, TRAF3IP2, RPS14, CD164, ETV5, H2AC18, GHITM, DDX56, AEBP1, MARCKSL1, SELENOW, SNX27, METTL23, SLC24A5, SCOC, MMADHC, ABCE1, GRN, LAP3, ERG28, EIF3E, PRPF40A, DPYSL2, USP4, MBP, SRSF5, RBM5, TSN, GNPTG, SCAF11, APLP2, SLC45A2, DCTN6, SLC39A1, AP1S3, MYO10, ANAPC5, HLA-B, EMP1, EIF3F, FKBP3, UBE2I, HMGN4, SLC35E2B, EIF4A2, TMEM98, RPL12, RPS19, GIT2, FADS1, ANXA4, MCL1, ACTN1, PCMT1, CREG1, NDUFB7, NFE2L2, MRPL32, NUCB1, DYNLRB1, MRPS15, NANS, LSM14A, JUNB, MEA1, EIF3D, ALKBH7, ZFAND6, CAVIN3, GTF2A2, NIPSNAP1, DESI1, SNRPD1, NDUFS3, TGIF1, JKAMP, IP6K2, PSMB2, UCHL5, UPK3BL1, APMAP, SLU7, PLTP, NDUFB11, TRAPPC2, TIMM23, RAB5C, RETREG3, SHISA5, NACA, PDZD11, ICAM1, PPP1CC, ATP6V0A1, ORAI2, CCND1, TM7SF3, YPEL5, GSN, IFI16, SF3B2, APH1A, GPX1, ANXA5, METTL21A, TGOLN2, KEAP1, ARPC4, COXFA4, DYNC1H1, ATP6V1B2, ADAM10, DPF2, PABPC1, PSMB1, ADI1, HMGN3, NOP10, LYST, RPS16, NOP58, HADHA, ERGIC3, ACTG1
Column: table_s1_trajectoryderivation_elad055.xlsx-PCA_Gene_Pairs-gene_B

Paper: PMC11979751 (part 1 of 5)
